Gene lists read by software from the paper's tables and supplementary files (Rummagene). Names were converted to human gene symbols, whatever the organism studied; row order is not kept.

Genes (13): ANXA1, ANXA10, ANXA11, ANXA13, ANXA2, ANXA3, ANXA4, ANXA5, ANXA6, ANXA7, ANXA8, ANXA8L1, ANXA9
Column: mmc1.pdf-0-ccRCC

Genes (808): A4GALT, ABCA12, ABCB9, ABCC3, ABHD12, ABLIM1, ACBD4, ACOX1, ADAMTS10, ADGRG6, ADHFE1, AGMO, AGTR1, AKR1B1, AKR1B15, ALDH1A1, ALDH3B1, ALDH6A1, ALG3, ALYREF, ANKRD29, ANTXR1, ANXA10, ANXA6, AOX1, AP1S3, APLP1, APMAP, AQP3, ARHGAP12, ARHGAP26, ARHGAP31, ARHGEF16, ARL9, ARMCX1, ARMH4, ARSK, ASIC1, ASNSD1, ATG3, ATP10A, ATP1B3, ATR, ATRIP, ATRN, ATXN10, AURKA, AUTS2, B4GALT4, BACE1, BAIAP2L2, BARX2, BBS2, BBS5, BCAN, BCL10, BCL7A, BCO1, BCO2, BHLHE41, BHMT2, BIRC3, BIRC5, BLK, BMPER, BOC, BROX, BTG1, BTN3A3, C1R, C1orf116, C1orf198, C5orf46, C9orf40, CA2, CACNA1C, CADM1, CADPS2, CAMK2D, CAMKK1, CAST, CCDC126, CCDC138, CCDC80, CCL26, CCN2, CCNB1, CCSAP, CD320, CDA, CDC20, CDC42EP3, CDC42SE2, CDCA8, CDH4, CDHR2, CDK18, CDK2AP1, CEBPB, CEBPD, CEMIP, CENPA, CENPE, CENPP, CEP15, CERCAM, CES2, CFAP263, CGNL1, CHCHD6, CHD6, CHI3L2, CHN2, CHP1, CHST1, CHST10, CHST12, CKAP4, CKS2, CLDN1, CLDN23, CLDN3, CLN3, CMBL, CMSS1, CMTM7, CNN3, CNRIP1, CNTN6, CNTNAP2, COA5, COL12A1, COL13A1, COL1A1, COL4A1, COL5A1, COL5A3, COL6A2, COL6A3, COL7A1, COL8A1, COQ2, CP, CPED1, CPM, CPNE7, CPNE8, CPPED1, CPT1A, CPVL, CRB3, CREG2, CRIM1, CRIPT, CSF2, CSPG5, CTC1, CTH, CTHRC1, CTSC, CTSF, CTSV, CTSZ, CXorf38, CYFIP2, CYP26A1, CYP2S1, CYP3A5, DACT1, DBN1, DCLK1, DDC, DDIT4, DDX10, DDX24, DECR1, DEPDC1B, DGKA, DHCR7, DHRS3, DIRAS2, DKK3, DLX1, DMBX1, DMKN, DMRT2, DMTN, DNAAF10, DNAI4, DNAJB11, DNLZ, DOC2A, DOCK5, DOK1, DOK4, DOLPP1, DPYSL2, DRC10, DRC7, DSCAML1, DUSP9, DYNC1I1, DYSF, E2F2, EBP, ECE2, ECH1, ECI1, ECM1, EEFSEC, EFEMP1, EFHD2, EFNB1, EFR3B, EGLN1, EHD1, EIF4A2, EIF4A3, ELF3, ELP6, EME2, EML5, ENDOD1, ENPP1, ENPP2, EPHA7, EPHB3, ERLIN1, ETHE1, ETS2, EXOSC3, EXT2, EXTL2, EYA2, F2R, FAH, FAM107B, FAM149A, FAM171A2, FAM20C, FAM43A, FAM90A1, FAXDC2, FBLN1, FBXL17, FBXO25, FBXO43, FCHO2, FCSK, FGD4, FGD6, FGFR1, FGFR3, FMNL3, FOXA2, FOXF1, FRK, FSD1, FSTL1, FSTL3, FTL, FXR1, FZD6, FZD8, FZD9, G6PD, GAA, GABBR2, GABRB3, GAL3ST1, GASK1B, GCC2, GCNT1, GDE1, GDF15, GFPT1, GGT1, GGT7, GHR, GLB1, GLI2, GLIPR2, GLIS2, GMPS, GNAO1, GOLGA7B, GOLIM4, GOLM1, GPATCH11, GPATCH2L, GPC4, GPM6A, GPR37L1, GPRIN3, GPX3, GRB7, GSKIP, GTF2E1, GTPBP6, GTSE1, GUCA1B, GUCY1A1, GUCY1B1, GYS2, H2AX, HAVCR1, HDAC5, HDAC9, HERC3, HHIPL2, HIPK2, HK1, HLTF, HMMR, HMX1, HNF4A, HOGA1, HOMER3, HOOK1, HOOK2, HOXA3, HOXA4, HOXA5, HOXA6, HOXD9, HSD3B7, HSPA13, HTRA2, HYAL2, ID2, IDNK, IDS, IER2, IER5L, IFFO2, IKBKB, IKZF3, IL17RA, IL1RAP, IL34, IL7, IL7R, IMPA2, IMPDH1, INCA1, INHBA, INKA2, IQCK, IRAK2, IRF5, ISCU, ISM1, ITGA4, ITGAM, ITGB2, ITGB6, IZUMO4, JAK1, JAKMIP1, JAKMIP2, JUNB, KALRN, KCNG1, KCNK6, KCTD13, KCTD3, KCTD9, KIAA1671, KIF15, KIF21A, KIF2C, KMO, KPNA2, KRT18, KRT7, KRT8, L1CAM, LACC1, LAMA3, LAMA4, LAMB2, LAMB3, LCN2, LEPR, LHX6, LLGL2, LMLN, LONRF1, LOX, LOXL3, LPCAT2, LPIN2, LRATD2, LRP3, LRPAP1, LRRC15, LRRC58, LRRK2, LSG1, LTBP1, LTBP2, LYPD1, LYPLA2, MAGEF1, MAL2, MAN1B1, MARCHF4, MBD4, MBNL3, MBP, MCM9, MED12L, MEGF6, METTL27, METTL6, MEX3B, MGAT1, MGAT4A, MGAT4B, MGAT5B, MLXIPL, MMRN2, MN1, MOCOS, MPP4, MRGBP, MRPL3, MRPL41, MRPL47, MRPS22, MSR1, MTLN, MUC1, MVK, MVP, MXRA8, MYH10, MYLK, MYO15B, MYO1E, MYO5A, MYOM3, NBEA, NCAM1, NCAPH, NCF2, NCK2, NCR3LG1, NDUFAF7, NEDD4, NFAM1, NFASC, NFATC2IP, NFKB2, NFKBIA, NFKBIE, NHSL1, NID1, NIPAL2, NPTXR, NR1H3, NRG2, NRGN, NRXN3, NT5C3A, NT5DC1, NTMT1, NTNG2, NUDT11, NUPR1, OGFOD3, OPLAH, OPTN, OSTF1, P3H1, PAPLN, PAQR4, PAQR5, PARN, PARP12, PATJ, PBX3, PCBP4, PCDHB2, PCDHGC3, PCGF1, PCNT, PCOLCE2, PDE4D, PDGFB, PDHB, PDIA5, PDK4, PDLIM5, PDZD4, PGCKA1, PGPEP1, PHKA1, PHKB, PHOSPHO1, PHTF2, PIF1, PIGS, PIMREG, PISD, PITX1, PKIB, PKN1, PLAAT1, PLAAT4, PLEKHA1, PLEKHA6, PLEKHG3, PLEKHO1, PLOD2, PLOD3, PLPBP, PLPPR2, PLS1, PMEPA1, PNKD, PNMA2, POFUT1, POFUT2, POGLUT1, POLE4, POLR1E, POLR2H, POU3F3, PPFIA4, PPIL6, PPM1G, PPP1R16A, PPP1R3B, PPP2CB, PPP2R3A, PPP3CC, PPTC7, PRADC1, PRDX3, PRDX5, PREX2, PRICKLE2, PRKAA2, PRKAB1, PRKD3, PRNP, PRR11, PRR13, PRR5L, PRRT2, PRSS23, PSD3, PSMD2, PSME1, PSMG1, PSPC1, PTGES, PTGIS, PTP4A1, PTTG1IP, PUDP, PXYLP1, QDPR, QSOX1, RAB3B, RAB42, RAB6B, RAET1E, RAI2, RASEF, RASGEF1A, RASL10B, RASSF3, RASSF6, RBP5, RCN2, RDH10, RECK, RELB, REPS2, RHOF, RHPN1, RIPK2, RNASEH2C, RNF144B, RNF182, RNF207, RNF7, RNPEPL1, RPL24, RPL39L, RPN1, RPS6KA1, RPS6KA2, RPS6KL1, RSPRY1, RTL9, RUSC2, RUVBL1, SAAL1, SACK1D, SAMD5, SAMD9L, SBSN, SCD5, SCGB3A2, SCIN, SCN8A, SDC1, SDC3, SDCBP, SDCCAG8, SDSL, SEMA4F, SEMA5A, SEMA7A, SERPINB1, SERPINH1, SESN2, SFRP4, SGK2, SH3BGRL2, SH3GL3, SH3RF2, SH3TC2, SHTN1, SIPA1L3, SKAP2, SKIC8, SLC16A2, SLC16A4, SLC22A5, SLC25A23, SLC25A37, SLC26A9, SLC30A3, SLC35A5, SLC35D1, SLC35E4, SLC37A2, SLC39A3, SLC41A2, SLC47A2, SLC48A1, SLC49A4, SLC4A3, SLC4A4, SLC7A7, SLC9A9, SLCO2B1, SLX9, SMAD9, SMPD1, SNAI1, SNAI2, SNCG, SNRNP70, SNTB1, SNX18, SOD2, SORBS1, SORL1, SOX9, SP5, SPAG5, SPAG9, SPANXB1, SPATA18, SPG11, SPICE1, SPINT2, SPIRE2, SPNS2, SPNS3, SPRY1, SPSB2, SPTLC3, SPTSSA, SPX, SQOR, SQSTM1, SRPX, SSTR5, ST6GALNAC3, STAC, STOX2, STS, STX11, STX4, STXBP6, SUCLG1, SULT1A1, SURF1, SUSD4, SYNGR2, SYNPO, SYT1, TBC1D23, TCF7L1, TCN2, TCTA, TENM2, TENM3, TFAP2C, TFDP2, TGFBI, THBS1, THBS2, THSD1, TIAM1, TLR3, TM4SF18, TMED3, TMEM101, TMEM115, TMEM14B, TMEM178B, TMEM200C, TMEM203, TMEM237, TMEM265, TMEM45A, TMTC2, TNC, TNFAIP3, TNFAIP6, TNFAIP8, TNFRSF10D, TNFRSF19, TNFRSF9, TNFSF14, TNKS, TOM1L1, TOMM70, TOR2A, TP53I11, TP53INP1, TPCN1, TPD52, TPD52L1, TPX2, TRAF1, TRAM2, TRIM35, TRIM9, TRIML2, TRIOBP, TRMT10C, TRMT61B, TRPM7, TSHZ2, TSHZ3, TSPAN9, TTC28, TTC29, TTC39A, TULP3, TXLNB, TYMP, TYW1B, UAP1L1, UBE2S, UBXN11, UBXN8, UNC119, UNC13A, USO1, USP43, UTS2, VCAM1, VEPH1, VGF, VILL, VLDLR, VOPP1, WARS1, WASHC2A, WBP2, WDR77, WIPF1, WNT5A, WRN, XXYLT1, XYLT2, YBX3, ZBTB38, ZC3H8, ZDHHC2, ZFP36, ZFP36L1, ZFP90, ZMIZ2, ZNF211, ZNF219, ZNF267, ZNF43, ZNF430, ZNF473, ZNF486, ZNF501, ZNF506, ZNF551, ZNF611, ZNF708, ZNF737, ZNF83, ZNF841
Column: mmc7.xlsx-Database_annotation-SYMBOL

Genes (807): A4GALT, ABCA12, ABCB9, ABCC3, ABHD12, ABLIM1, ACBD4, ACOX1, ADAMTS10, ADGRG6, ADHFE1, AGMO, AGTR1, AKR1B1, AKR1B15, ALDH1A1, ALDH3B1, ALDH6A1, ALG3, ALYREF, ANKRD29, ANTXR1, ANXA10, ANXA6, AOX1, AP1S3, APLP1, APMAP, AQP3, ARHGAP12, ARHGAP26, ARHGAP31, ARHGEF16, ARL9, ARMCX1, ARMH4, ARSK, ASIC1, ASNSD1, ATG3, ATP10A, ATP1B3, ATR, ATRIP, ATRN, ATXN10, AURKA, AUTS2, B4GALT4, BACE1, BAIAP2L2, BARX2, BBS2, BBS5, BCAN, BCL10, BCL7A, BCO1, BCO2, BHLHE41, BHMT2, BIRC3, BIRC5, BLK, BMPER, BOC, BROX, BTG1, BTN3A3, C1R, C1orf116, C1orf198, C5orf46, C9orf40, CA2, CACNA1C, CADM1, CADPS2, CAMK2D, CAMKK1, CAST, CCDC126, CCDC138, CCDC80, CCL26, CCN2, CCNB1, CCSAP, CD320, CDA, CDC20, CDC42EP3, CDC42SE2, CDCA8, CDH4, CDHR2, CDK18, CDK2AP1, CEBPB, CEBPD, CEMIP, CENPA, CENPE, CENPP, CEP15, CERCAM, CES2, CFAP263, CGNL1, CHCHD6, CHD6, CHI3L2, CHN2, CHP1, CHST1, CHST10, CHST12, CKAP4, CKS2, CLDN1, CLDN23, CLDN3, CLN3, CMBL, CMSS1, CMTM7, CNN3, CNRIP1, CNTN6, CNTNAP2, COA5, COL12A1, COL13A1, COL1A1, COL4A1, COL5A1, COL5A3, COL6A2, COL6A3, COL7A1, COL8A1, COQ2, CP, CPED1, CPM, CPNE7, CPNE8, CPPED1, CPT1A, CPVL, CRB3, CREG2, CRIM1, CRIPT, CSF2, CSPG5, CTC1, CTH, CTHRC1, CTSC, CTSF, CTSV, CTSZ, CXorf38, CYFIP2, CYP26A1, CYP2S1, CYP3A5, DACT1, DBN1, DCLK1, DDC, DDIT4, DDX10, DDX24, DECR1, DEPDC1B, DGKA, DHCR7, DHRS3, DIRAS2, DKK3, DLX1, DMBX1, DMKN, DMRT2, DMTN, DNAAF10, DNAI4, DNAJB11, DNLZ, DOC2A, DOCK5, DOK1, DOK4, DOLPP1, DPYSL2, DRC10, DRC7, DSCAML1, DUSP9, DYNC1I1, DYSF, E2F2, EBP, ECE2, ECH1, ECI1, ECM1, EEFSEC, EFEMP1, EFHD2, EFNB1, EFR3B, EGLN1, EHD1, EIF4A2, EIF4A3, ELF3, ELP6, EME2, EML5, ENDOD1, ENPP1, ENPP2, EPHA7, EPHB3, ERLIN1, ETHE1, ETS2, EXOSC3, EXT2, EXTL2, EYA2, F2R, FAH, FAM107B, FAM149A, FAM171A2, FAM20C, FAM43A, FAM90A1, FAXDC2, FBLN1, FBXL17, FBXO25, FBXO43, FCHO2, FCSK, FGD4, FGD6, FGFR1, FGFR3, FMNL3, FOXA2, FOXF1, FRK, FSD1, FSTL1, FSTL3, FTL, FXR1, FZD6, FZD8, FZD9, G6PD, GAA, GABBR2, GABRB3, GAL3ST1, GASK1B, GCC2, GCNT1, GDE1, GDF15, GFPT1, GGT1, GGT7, GHR, GLB1, GLI2, GLIPR2, GLIS2, GMPS, GNAO1, GOLGA7B, GOLIM4, GOLM1, GPATCH11, GPATCH2L, GPC4, GPM6A, GPR37L1, GPRIN3, GPX3, GRB7, GSKIP, GTF2E1, GTPBP6, GTSE1, GUCA1B, GUCY1A1, GUCY1B1, GYS2, H2AX, HAVCR1, HDAC5, HDAC9, HERC3, HHIPL2, HIPK2, HK1, HLTF, HMMR, HMX1, HNF4A, HOGA1, HOMER3, HOOK1, HOOK2, HOXA3, HOXA4, HOXA5, HOXA6, HOXD9, HSD3B7, HSPA13, HTRA2, HYAL2, ID2, IDNK, IDS, IER2, IER5L, IFFO2, IKBKB, IKZF3, IL17RA, IL1RAP, IL34, IL7, IL7R, IMPA2, IMPDH1, INCA1, INHBA, INKA2, IQCK, IRAK2, IRF5, ISCU, ISM1, ITGA4, ITGAM, ITGB2, ITGB6, IZUMO4, JAK1, JAKMIP1, JAKMIP2, JUNB, KALRN, KCNG1, KCNK6, KCTD13, KCTD3, KCTD9, KIAA1671, KIF15, KIF21A, KIF2C, KMO, KPNA2, KRT18, KRT7, KRT8, L1CAM, LACC1, LAMA3, LAMA4, LAMB2, LAMB3, LCN2, LEPR, LHX6, LLGL2, LMLN, LONRF1, LOX, LOXL3, LPCAT2, LPIN2, LRATD2, LRP3, LRPAP1, LRRC15, LRRC58, LRRK2, LSG1, LTBP1, LTBP2, LYPD1, LYPLA2, MAGEF1, MAL2, MAN1B1, MARCHF4, MBD4, MBNL3, MBP, MCM9, MED12L, MEGF6, METTL27, METTL6, MEX3B, MGAT1, MGAT4A, MGAT4B, MGAT5B, MLXIPL, MMRN2, MN1, MOCOS, MPP4, MRGBP, MRPL3, MRPL41, MRPL47, MRPS22, MSR1, MTLN, MUC1, MVK, MVP, MXRA8, MYH10, MYLK, MYO15B, MYO1E, MYO5A, MYOM3, NBEA, NCAM1, NCAPH, NCF2, NCK2, NCR3LG1, NDUFAF7, NEDD4, NFAM1, NFASC, NFATC2IP, NFKB2, NFKBIA, NFKBIE, NHSL1, NID1, NIPAL2, NPTXR, NR1H3, NRG2, NRGN, NRXN3, NT5C3A, NT5DC1, NTMT1, NTNG2, NUDT11, NUPR1, OGFOD3, OPLAH, OPTN, OSTF1, P3H1, PAPLN, PAQR4, PAQR5, PARN, PARP12, PATJ, PBX3, PCBP4, PCDHB2, PCDHGC3, PCGF1, PCNT, PCOLCE2, PDE4D, PDGFB, PDHB, PDIA5, PDK4, PDLIM5, PDZD4, PGCKA1, PGPEP1, PHKA1, PHKB, PHOSPHO1, PHTF2, PIF1, PIGS, PIMREG, PISD, PITX1, PKIB, PKN1, PLAAT1, PLAAT4, PLEKHA1, PLEKHA6, PLEKHG3, PLEKHO1, PLOD2, PLOD3, PLPBP, PLPPR2, PLS1, PMEPA1, PNKD, PNMA2, POFUT1, POFUT2, POGLUT1, POLE4, POLR1E, POLR2H, POU3F3, PPFIA4, PPIL6, PPM1G, PPP1R16A, PPP1R3B, PPP2CB, PPP2R3A, PPP3CC, PPTC7, PRADC1, PRDX3, PRDX5, PREX2, PRICKLE2, PRKAA2, PRKAB1, PRKD3, PRNP, PRR11, PRR13, PRR5L, PRRT2, PRSS23, PSD3, PSMD2, PSME1, PSMG1, PSPC1, PTGES, PTGIS, PTP4A1, PTTG1IP, PUDP, PXYLP1, QDPR, QSOX1, RAB3B, RAB42, RAB6B, RAET1E, RAI2, RASEF, RASGEF1A, RASL10B, RASSF3, RASSF6, RBP5, RCN2, RDH10, RECK, RELB, REPS2, RHOF, RHPN1, RIPK2, RNASEH2C, RNF144B, RNF182, RNF207, RNF7, RNPEPL1, RPL24, RPL39L, RPN1, RPS6KA1, RPS6KA2, RPS6KL1, RSPRY1, RTL9, RUSC2, RUVBL1, SAAL1, SACK1D, SAMD5, SAMD9L, SBSN, SCD5, SCGB3A2, SCIN, SCN8A, SDC1, SDC3, SDCBP, SDCCAG8, SDSL, SEMA4F, SEMA5A, SEMA7A, SERPINB1, SERPINH1, SESN2, SFRP4, SGK2, SH3BGRL2, SH3GL3, SH3RF2, SH3TC2, SHTN1, SIPA1L3, SKAP2, SKIC8, SLC16A2, SLC16A4, SLC22A5, SLC25A23, SLC25A37, SLC26A9, SLC30A3, SLC35A5, SLC35D1, SLC35E4, SLC37A2, SLC39A3, SLC41A2, SLC47A2, SLC48A1, SLC49A4, SLC4A3, SLC4A4, SLC7A7, SLC9A9, SLCO2B1, SLX9, SMAD9, SMPD1, SNAI1, SNAI2, SNCG, SNRNP70, SNTB1, SNX18, SORBS1, SORL1, SOX9, SP5, SPAG5, SPAG9, SPANXB1, SPATA18, SPG11, SPICE1, SPINT2, SPIRE2, SPNS2, SPNS3, SPRY1, SPSB2, SPTLC3, SPTSSA, SPX, SQOR, SQSTM1, SRPX, SSTR5, ST6GALNAC3, STAC, STOX2, STS, STX11, STX4, STXBP6, SUCLG1, SULT1A1, SURF1, SUSD4, SYNGR2, SYNPO, SYT1, TBC1D23, TCF7L1, TCN2, TCTA, TENM2, TENM3, TFAP2C, TFDP2, TGFBI, THBS1, THBS2, THSD1, TIAM1, TLR3, TM4SF18, TMED3, TMEM101, TMEM115, TMEM14B, TMEM178B, TMEM200C, TMEM203, TMEM237, TMEM265, TMEM45A, TMTC2, TNC, TNFAIP3, TNFAIP6, TNFAIP8, TNFRSF10D, TNFRSF19, TNFRSF9, TNFSF14, TNKS, TOM1L1, TOMM70, TOR2A, TP53I11, TP53INP1, TPCN1, TPD52, TPD52L1, TPX2, TRAF1, TRAM2, TRIM35, TRIM9, TRIML2, TRIOBP, TRMT10C, TRMT61B, TRPM7, TSHZ2, TSHZ3, TSPAN9, TTC28, TTC29, TTC39A, TULP3, TXLNB, TYMP, TYW1B, UAP1L1, UBE2S, UBXN11, UBXN8, UNC119, UNC13A, USO1, USP43, UTS2, VCAM1, VEPH1, VGF, VILL, VLDLR, VOPP1, WARS1, WASHC2A, WBP2, WDR77, WIPF1, WNT5A, WRN, XXYLT1, XYLT2, YBX3, ZBTB38, ZC3H8, ZDHHC2, ZFP36, ZFP36L1, ZFP90, ZMIZ2, ZNF211, ZNF219, ZNF267, ZNF43, ZNF430, ZNF473, ZNF486, ZNF501, ZNF506, ZNF551, ZNF611, ZNF708, ZNF737, ZNF83, ZNF841
Column: mmc7.xlsx-Database_annotation-ENSEMBL

Genes (353): ABCB9, ABHD12, AGTR1, ALG3, ANTXR1, ANXA10, ANXA6, AOX1, APLP1, APMAP, ARHGAP31, ARL9, ARMCX1, ARMH4, ARSK, ASIC1, ATG3, ATP1B3, ATR, ATRIP, ATRN, AURKA, AUTS2, B4GALT4, BACE1, BBS5, BHLHE41, BLK, BMPER, BOC, C1R, C5orf46, C9orf40, CACNA1C, CADM1, CCDC126, CCDC138, CCDC80, CCL26, CCN2, CCSAP, CD320, CDA, CDC42EP3, CDH4, CDHR2, CEMIP, CENPA, CENPE, CENPP, CEP15, CERCAM, CHCHD6, CHD6, CHI3L2, CHN2, CHST1, CHST10, CKAP4, CMSS1, CMTM7, CNN3, CNRIP1, COL12A1, COL13A1, COL1A1, COL4A1, COL5A1, COL5A3, COL6A2, COL6A3, COL7A1, COL8A1, COQ2, CP, CPED1, CPM, CPVL, CRIM1, CSPG5, CTHRC1, CTSC, CTSF, CTSV, CTSZ, CYP26A1, DACT1, DDX24, DHCR7, DKK3, DLX1, DMBX1, DMKN, DMRT2, DNAAF10, DNAJB11, DNLZ, DOK1, DOLPP1, DUSP9, DYNC1I1, DYSF, ECE2, ECM1, EEFSEC, EFEMP1, EFR3B, EIF4A2, ELP6, ENDOD1, ENPP1, ENPP2, EPHB3, ERLIN1, ETS2, EXT2, EXTL2, FAM171A2, FAM20C, FAM43A, FBLN1, FBXO43, FGFR3, FMNL3, FOXA2, FOXF1, FSD1, FSTL1, FXR1, FZD6, FZD8, FZD9, GAA, GABBR2, GABRB3, GASK1B, GCNT1, GGT7, GHR, GLB1, GLI2, GLIPR2, GMPS, GNAO1, GOLIM4, GPC4, GPX3, GTF2E1, GTPBP6, GTSE1, HDAC5, HERC3, HHIPL2, HK1, HLTF, HMX1, HOXD9, HSPA13, HTRA2, HYAL2, ID2, IER5L, IKZF3, IL1RAP, IL7R, IMPDH1, INHBA, INKA2, ITGA4, ITGB2, ITGB6, JAKMIP1, JAKMIP2, KALRN, KCNG1, KIF15, KIF2C, L1CAM, LAMA4, LAMB2, LAMB3, LHX6, LMLN, LOX, LOXL3, LPCAT2, LRP3, LRRC15, LRRC58, LSG1, LTBP1, LTBP2, LYPD1, MAGEF1, MAN1B1, MARCHF4, MBD4, MED12L, METTL6, MEX3B, MGAT1, MGAT5B, MN1, MPP4, MRPL3, MRPL47, MRPS22, MTLN, MVK, MYH10, MYLK, NCAM1, NCAPH, NCF2, NCK2, NFASC, NID1, NIPAL2, NPTXR, NRGN, NRXN3, NTMT1, NTNG2, NUDT11, OSTF1, P3H1, PBX3, PCBP4, PCDHB2, PCDHGC3, PCOLCE2, PDIA5, PDZD4, PGCKA1, PHOSPHO1, PHTF2, PIF1, PIMREG, PLAAT1, PLEKHO1, PLOD2, PLOD3, PMEPA1, POFUT1, POFUT2, POGLUT1, POLE4, POLR1E, POLR2H, PPFIA4, PPP2R3A, PRADC1, PRICKLE2, PRKD3, PRNP, PRR5L, PRSS23, PSMD2, PSMG1, PSPC1, PTTG1IP, PXYLP1, QSOX1, RAB3B, RAB6B, RAET1E, RAI2, RASL10B, RCN2, RECK, RNF182, RNF7, RPL39L, RPN1, RTL9, RUSC2, RUVBL1, SAAL1, SACK1D, SBSN, SCD5, SCGB3A2, SCN8A, SDC1, SDC3, SEMA4F, SEMA5A, SEMA7A, SERPINH1, SH3GL3, SH3TC2, SLC16A2, SLC30A3, SLC35A5, SLC35E4, SLC37A2, SLC49A4, SLX9, SMAD9, SMPD1, SNAI1, SNAI2, SNX18, SOX9, SP5, SPANXB1, SPICE1, SRPX, ST6GALNAC3, STAC, STXBP6, SUSD4, TBC1D23, TCF7L1, TCTA, TENM2, TENM3, TFAP2C, TFDP2, TGFBI, THBS1, THBS2, TIAM1, TM4SF18, TMED3, TMEM200C, TMEM237, TMEM45A, TNC, TNFAIP6, TNFRSF19, TOMM70, TOR2A, TP53I11, TPX2, TRAM2, TRIM9, TRMT10C, TSHZ3, TSPAN9, TYW1B, UAP1L1, UBE2S, VILL, VLDLR, WIPF1, WNT5A, XXYLT1, XYLT2, ZBTB38, ZC3H8, ZNF473, ZNF501
Column: mmc8.xlsx-ChEA3-Input_enriched_genes_in_ANXA4_ctrl_A498_cells_adj_P-value_0_05_AND_log2_FC_0_5

Paper: PMC11982489 (part 1 of 2)
